Paper: PMC7233647
Gene lists read by software from the paper's tables and supplementary files (Rummagene). Names were converted to human gene symbols, whatever the organism studied; row order is not kept.

Column: ACTA-90-62.nxml--Gene
Caption: ZMYND15, TAF4B, TEX11 NANOS1, PLK4, MEIOB, SYCE1, USP9Y, SOHLH1, TEX15, HSF2 and KLHL10 (12-19) (**Table 2**)  Genes associated with spermatogenic failureSPGF8SPGF4SPGF14SPGF13SPGFX2SPGF12/SPGF22SPGF15SPGFY2SPGF32SPGF25SPGF11SPGF5SPGF9SPGF6SPGF21SPGF16SPGF3SPGF7SPGF10SPGF19SPGF20SPGF18SPGF17
Genes (27): SLC26A8, PICK1, TEX11, PLCZ1, AURKC, SEPTIN12, BRDT, TEX15, SUN5, CFAP44, DNAH1, NR5A1, MEIOB, SYCE1, CFAP43, TAF4B, DPY19L2, SOHLH1, ZMYND15, SPATA16, PLK4, KLHL10, USP9Y, HSF2, SYCP3, CATSPER1, NANOS1

Column: ACTA-90-62.nxml--OMIM_phenotype
Genes (24): SPATA16, NANOS1, KLHL10, ZMYND15, DPY19L2, PLCZ1, AURKC, SLC26A8, TEX15, CFAP43, SUN5, CATSPER1, CFAP44, NR5A1, SEPTIN12, SYCE1, SYCP3, USP9Y, TAF4B, SOHLH1, MEIOB, BRDT, DNAH1, TEX11
